Paper: PMC10358765
Source: Rummagene, which extracts columns of genes from supplementary tables. Genes are given as human symbols even where the study used another organism, and not in the table's order.

Column: Table_2.xlsx-Supplementary_Table_2-Unnamed_1
Caption: genes genomic sequence variants that were unique to the AKT1_KO_C1- and AKT1_KO_G4-clone, respectively ( **Supplementary Table 2**)  Analysis of genomic sequence variants in AKT1 knockout MDA-MB-231BR breast cancer cell lines. Genomic sequence variants were identified after excluding variants (SNPs and Indels) in AKT1_KO clones and the corresponding MDA-MB-231BR Ctrl cells. 118 (corresponding to 83 genes) and 123 (corresponding to 83 genes) genomic variants were found in AKT1_KO_C1- and AKT1_KO_G4-clone, respectively  Click here for additional data file
Genes (145): ZAN, GOLGA8F, DSCAML1, NBPF10, SCGB1C1, SIRPA, TRIM73, PRAMEF7, OR2T29, GLYATL1, DLC1, FCGBP, ZFP92, FEM1A, CCL5, OR2T8, CHMP1A, POTEF, ZNF236, KRTAP4-16, POTEB2, TCHH, GOLGA6L10, NBPF1, MUC21, RBMXL3, PCDHB16, HLA-C, IGFN1, MUC5B, HLA-DRB1, MAP2K3, GAGE13, AKT1, RFPL4A, SIGLEC11, MUC6, ZFPM1, PRB4, POTEJ, IQCH, DEFB107A, GOLGA6L6, OXCT2, PRAMEF33, MUC4, KIR2DL1, HLA-A, POTEM, SSH2, HLA-DRB5, FAM153A, ARMCX4, KRTAP4-1, GOLGA6L2, GPR42, MUC1, USP17L17, CILP, ACSM5, BDKRB2, GPRASP1, OR8B2, POTEE, LCMT1, FLG, TAS2R31, HCAR3, MUC3A, KRTAP5-1, PLXNA2, VCX3A, TPSB2, ARX, PWWP4, TRIM64B, ANKRD36, SF3B3, ZXDA, PFKFB1, GLDC, GNL2, MLF1, MAGEC1, OR4P4, WNT2, FAM90A14, RENBP, PLD2, PTK2, GOLGA8B, FMN2, OR2T3, HLA-DQB1, HRNR, SLC6A3, SIMC1, PRAMEF6, OR8B3, SLC12A5, HOXA13, VCX, NECTIN2, POTEI, LILRB3, VPS35L, HLA-DQA1, C6orf15, VCX3B, RASA4, NBPF14, MAST4, SPATA31A6, FZD1, CGB7, MESP2, DOCK7, NBPF26, TLCD2, LRRC75B, ANKRD36B, ROPN1B, PRAMEF18, LONRF3, MEP1A, RACK1, ZNF492, DMD, FAM90A23, PUS3, PRSS2, KLRG1, BET1L, USP17L22, VSTM4, DNAH9, OR11H2, EIF4G3, MUC12, ZC3H6, KRTAP1-1, PRAMEF10, ZNF676, HRCT1, FOXF2

Column: Table_2.xlsx-Supplementary_Table_2-Unnamed_2
Genes (146): ZFPM1, OR8B2, PWWP4, ANKRD36B, FOXF2, TCHH, MAP2K3, KRTAP4-1, KRTAP5-1, FZD1, LCMT1, ZFP92, OR2T8, HRNR, CGB7, MUC5B, OR8B3, HCAR3, POTEE, USP17L22, ZNF676, NECTIN2, RACK1, LONRF3, ZAN, HOXA13, ACSM5, USP17L17, TAS2R31, PRAMEF7, MUC4, SSH2, SLC6A3, MUC12, RBMXL3, FLG, ANKRD36, NBPF1, CTAGE8, PLD2, FAM90A23, NBPF14, MUC3A, PTK2, GAGE13, VCX3B, SIMC1, C6orf15, PRB4, SLC12A5, HLA-DQA1, HLA-DQB1, VCX, AKT1, GPRASP1, FMN2, SPATA31A6, GLDC, FEM1A, PFKFB1, PRAMEF10, OXCT2, HLA-DRB1, MEP1A, HLA-DRB5, FAM153A, LRRC75B, PRSS2, MLF1, POTEF, SIRPA, LILRB3, GPR42, GOLGA8F, GOLGA8B, DMD, ZC3H6, KRTAP4-16, OR2T29, DNAH9, GOLGA6L2, MUC6, OR2T3, KIR2DL1, KLRG1, TLCD2, PRAMEF6, MAGEC1, OR4P4, NBPF10, RENBP, VSTM4, CILP, CCL5, IGFN1, ROPN1B, POTEM, PLXNA2, TRIM64B, VCX3A, PRAMEF33, IQCH, OR11H2, GOLGA6L10, EIF4G3, TRIM73, TPSB2, NBPF26, FCGBP, ARMCX4, HLA-C, POTEI, ZNF236, RFPL4A, DOCK7, DEFB107A, BDKRB2, PUS3, SIGLEC11, GLYATL1, SF3B3, POTEJ, RASA4, PRAMEF18, BET1L, FAM90A14, DSCAML1, MAST4, MUC21, ZNF492, HRCT1, GOLGA6L6, KRTAP1-1, GNL2, MESP2, WNT2, MUC1, ARX, PCDHB16, SCGB1C1, HLA-A, DLC1, ZXDA, POTEB2, VPS35L, CHMP1A

Column: Table_3.xlsx-Supplementary_Table_3-Unnamed_1
Caption: 11 of which were up-regulated, and 25 genes were down-regulated ( Figure 5B ; **Supplementary Table 3**)  Deregulated genes in AKT1 knockout MDA-MB-231BR breast cancer cell lines related to stemness- and radioresistance-pathway. 36- and 50 deregulated genes were identified in the AKT1 knockout clones C1 (up-regulated 11 genes and down-regulated 25 genes) and G4 (up-regulated 21 genes and down-regulated 29 genes), respectively. 11 genes (AKT1, CEBPA, CTSO, CYBB, GPR68, ID1, ID4, METTL15, PBX1 and PTGFRN) were deregulated in both AKT1 knockout clones compared to Ctrl cells  Click here for additional data file
Genes (74): ZNF91, METTL15, ADCY7, RIPOR3, SDC2, ID1, FRK, WFDC2, ARHGAP9, HSF2, BMP2, VWCE, GDF15, MC1R, GPR68, FAM9B, LAMC2, NRARP, THSD1, LGR5, NES, SERPINE1, FCGRT, EGLN3, FBLN1, TMEM37, EGR1, CEBPA, APLN, PTGFRN, EPAS1, TSPYL1, ABCG2, ATF3, LTBP3, KDR, MARCKS, CTSO, THBS1, TNFRSF10C, EPB41L2, INHBA, PHLDA3, EDNRA, ID4, PBXIP1, TBC1D8B, LCP2, TMEM238, PBX1, SLC7A11, AKT1, AMOT, EPHB6, TENT5A, SAV1, HDAC2, KIAA0040, CREB5, TNFRSF11B, MT1X, ZNF43, HOXB4, TGFBR3, PTN, PRDM1, CD24, TNFAIP3, CYBB, CXCL2, KYNU, BBS12, TMCC3, CHRNA7

Column: Table_3.xlsx-Supplementary_Table_3-Unnamed_2
Genes (75): LCP2, CTSO, HOXB4, SDC2, AMOT, EPHB6, FBLN1, AKT1, ADCY7, PTGFRN, CXCL2, TGFBR3, ID4, MARCKS, METTL15, SAV1, TNFRSF11B, EPB41L2, LGR5, INHBA, SERPINE1, EGLN3, GDF15, BMP2, PRDM1, TNFAIP3, TMCC3, EDNRA, PBXIP1, TNFRSF10C, EGR1, ATF3, ZNF91, NRARP, ZNF43, MC1R, GPR68, TMEM238, ABCG2, THBS1, BBS12, THSD1, KDR, VWCE, EPAS1, KIAA0040, WFDC2, RIPOR3, LAMC2, PTN, CHRNA7, CEBPA, NES, TMEM37, MT1X, APLN, CYBB, ZNF117, SLC7A11, TSPYL1, PBX1, LTBP3, FRK, ID1, PHLDA3, ARHGAP9, CREB5, TENT5A, KYNU, FAM9B, FCGRT, CD24, HDAC2, TBC1D8B, HSF2
